Paper: PMC9975662
Gene lists read by software from the paper's tables and supplementary files (Rummagene). Names were converted to human gene symbols, whatever the organism studied; row order is not kept.

Column: cd-22-0424_supplementary_table_s4_suppst4.xlsx-2_KPT_vs_DMSO_24hr_DESeq2_Signi-Symbol
Caption: Supplemenary Table S4 shows the differential expressed genes in 25nM Selinexorvs DMSO treatment at 24hr in OCI-AML3-NPM1c-degron2 cells  Click here for additional data file
Genes (730): HOXA9, H2BC5, MGST3, HOXB9, GPATCH4, XPO5, ZNF563, CMSS1, PRTN3, CD70, JUP, PVR, IFRD2, VWCE, ZNF682, NOP16, C1orf56, SCHIP1, ZNF367, PRMT2, SLC26A11, TCF19, KCTD15, HAUS7, PRC1, LPIN3, CDKN2C, PHLDA3, SFXN2, PDSS1, HOXA11, SLC1A5, HOXA3, PRAG1, PLEKHM1, MCM10, RUMY1, TPX2, CMBL, CALCOCO1, KCNQ5, URB2, E2F8, AURKB, PBK, MUC20, IQCJ, RPS6KA2, KLHL29, IL18R1, EXOSC8, LXN, CALHM2, DSC2, LHX6, DBNDD1, LATS2, FERMT1, IFI30, TTYH3, SH3RF3, ABHD4, BBC3, TMEM127, IQCN, TMEM158, ZBTB46, RNF19B, CR1, GPT2, POLR2F, FCHO2, AK5, CAMKK1, PDK4, DNAJC17, KPNA4, SDSL, PIGW, SLC7A11, PDCD2L, F2RL3, CTPS1, FZD2, FAS, NUDT8, TSGA10, MPHOSPH6, TCP11L2, FERMT2, SMARCA4, RRP9, POLR3E, EVI2A, SQSTM1, POLH, TICRR, FABP5, KLHDC8B, SLC25A15, SEMA6C, SRM, SLC6A9, HERC6, WDR90, VAMP2, MDC1, KRT23, ZER1, CHAF1B, JADE1, FAM171A1, KIAA0040, RBFA, PTCHD4, RCN3, SULT1A3, ALG3, CYP1B1, MDK, APOBEC3A_B, XPO1, GOT1, DDIT4, POLR2A, DDB2, XPC, PLCL2, RNASE4, CTNNAL1, PRPS1, ABCE1, PLXNA2, RHPN2, MYO15B, ATAD3B, CLDN15, TRIM27, B4GALT2, SLC4A4, CCDC86, HMGB3, OGFOD1, TMEM201, PDK1, HUNK, CNN2, RHEX, PSAT1, USP31, CLGN, LIMA1, ANXA1, CCND1, HOMER1, ITGA7, DOK4, EXOSC7, PLXNA1, GIPC3, PODXL2, SLC12A6, BOP1, SMIM14, MTHFD1, CDKN1A, ODC1, LRP1, CYGB, MAGED2, MYL9, THBS4, CDKN2B, NOL6, RGS2, CCNA2, CLSPN, UTP15, ECE2, FDXR, WDR12, SLC39A3, SRPRB, PER2, SDC3, AKR1C1, CD59, APOBEC3D, GCLM, CHAC1, ESCO2, ARPC5L, ZNF467, TSR1, AK4, EGR1, GSN, CTSL, P4HA2, MRPL12, CCDC137, NEIL3, KCNJ2, CD244, SACK1D, GLIPR1, APOBEC3G, RGS16, KCNG1, STC2, PXDC1, PTPRU, MCM3, MTHFD1L, BOLA3, DHRS13, TMEM215, IQCJ-SCHIP1, KIF21A, ISL2, SGSH, ARHGEF3, SLCO4A1, ATP6V0A1, CARD9, TCN1, IGFBP5, ASPNAT, PARP9, MSTO1, CTU2, FEN1, TMEM47, TMEM231, GNG7, LARS1, ARID5B, LMBR1L, NIBAN1, LRTM3, MORC1, TULP3, MCM6, GFI1, SPACA6, KPNB1, SYT2, LHX2, SURF6, RPL22L1, ALDH1B1, S100A8, POLR1G, PASK, MYBBP1A, CAPN5, KPNA2, IL21R, SNRPD1, CSPG4, TAP1, KIF15, ASNS, ST6GALNAC3, TCEA3, NEU1, TUBA1A, TTYH2, PPM1K, TRIM22, MAPKBP1, LPCAT1, UNCX, CD320, CELSR1, RPS27L, TOB1, FSTL4, RCN1, NEXN, BTN2A2, ABCA1, NPC2, SAT1, WDR76, P2RY11, TOP2A, STON1-GTF2A1L, DUSP15, RRM2, FXN, NR2C2AP, AKR1C3, HSPB1, UBA7, HIP1, RRP12, PPRC1, NGFR, RUMY2, DSCC1, IVNS1ABP, PCK2, LGALS12, CCNE1, NTAN1, PTGES2, TGFB1I1, KBTBD11, NOP58, TEX30, DEPDC1B, MKI67, CCNE2, PPDPF, H2AC19, ZNF485, EXOSC2, EIF4E, UNG, BCL9L, GBP2, APOBEC3A, AP3M2, AGPAT5, FBXO5, HOXB6, RSRP1, ADCY6, RUVBL1, ACOT11, CXCR2, COL6A2, P2RX1, E2F2, PRNP, PPIL1, PHYH, RRS1, RANBP1, KIF18B, KLF2, GALNT18, STARD10, LONP1, GPR84, SLC16A1, SLC16A6, TNFRSF10B, MEIS1, ARMC6, MYL6, EPOP, SLC44A2, PTGIS, GDNF, MARS2, SCFD2, SULF2, S100A4, THNSL1, S100A9, TUBA4A, SELENOI, ZNF442, ZFYVE1, ARRDC3, CDC45, STAT2, ADM2, NFE2L3, TUBE1, EPAS1, HLA-B, EVI2B, BMF, XYLB, UHRF1, FAM13A, SLC16A9, OAS1, NATD1, SLC43A2, PRR7, TPST1, CD109, SLC9B2, CPT1A, TRIP13, ZYX, GLB1L2, DDX21, TERT, SLC7A5, EXO1, TRIB2, PNO1, TP53INP1, SLC25A10, BCAT1, TMT1A, BTBD8, TSEN15, BEND3, RHEBL1, NAA38, F11R, HK2, H2BC21, TMEM14A, SNCA, EEF2KMT, NOP56, PAXX, DHX33, ODAD2, TESK2, SPTB, PLK2, GCSH, PFKP, SAMD9, HOXA5, BRI3, TREM1, ZDBF2, BCAS3, SLC9A7, KCNMB1, SULT1A4, SAMD9L, CRIP1, WDR19, CCNG2, HNRNPAB, CSNK1G1, HOXA7, AAMDC, CCDC28A, AGBL5, GARRE1, HLA-F, NOP2, NDC80, CHN2, NEMP2, CASZ1, SUV39H2, LMNB1, MMP9, HMMR, MCUB, RTN2, PLCD1, S100A10, TRAF3, FBXO32, TSPYL4, TBC1D25, GTF2A1L, CTTN, RRAGD, CDC6, LTV1, SWT1, DEDD2, MAFF, TP53I3, PYCR3, HGH1, HAGHL, HOXA10, ZNF441, UAP1L1, PHLDB3, AIM2, HVCN1, BBOX1, BTN3A3, WEE1, PGM2L1, HMBS, PPAN, STON1, CTTNBP2NL, TEAD4, CCDC170, HERC5, PCLO, IARS1, SERTAD1, CASP6, GCHFR, ATAD3A, ACER2, ZNF433, MATK, ZBED6, AMOT, ELL2, NCAPH, KLHL23, CREBRF, PYCR1, WDR4, KRT19, ZC2HC1A, LRP8, SNAPC5, LOC728392, MAP3K12, IPO4, COA7, ABHD11, CDC25A, TCEAL9, SPRYD4, KIF14, HIVEP3, TVP23C-CDRT4, KLLN, CTH, PUS1, LRP10, TREM2, GPR63, NPM3, DUSP6, S1PR3, TANC1, KLHL24, ECE1, CCDC78, SLC7A2, MACIR, BATF3, DPH2, QDPR, FLRT1, RGL2, NHSL3, PDE4DIP, LYNX1, LGALS1, POLR3H, IFIT2, PGF, GNG2, NRG4, ADAMTSL4, RTL5, F3, LAP3, YPEL3, CDC7, CDCA2, TMPRSS9, TRANK1, WDR62, SLC7A1, FARSB, PANX2, GDF15, ICAM1, E2F7, PSMC3IP, PARD6G, LPL, GMPR, CNOT12, TSC22D4, HOXB8, HSPA4L, RNF157, CENPM, GJD3, ANKRD22, POLD2, IRAG2, ALDH1L2, IRF9, STAT3, DKC1, EIF4EBP1, SFMBT1, WWC1, MYORG, RANGAP1, IL10RA, GAL, POLE2, TSTD1, IRF7, PPAT, NRARP, RNF150, PUM3, SLIT1, PRMT3, TNFSF9, PTCD2, AXL, VASN, TRAP1, TRIB3, FMO5, POU2F2, WT1, TSEN2, AUNIP, DPH6, SIRT2, DIPK1C, TASOR2, SRPK3, METTL1, SLC27A2, CTSF, BORA, ANP32E, FAM135B, TAPBP, CHD7, LGALS3, SAPCD2, PHOSPHO2-KLHL23, PAICS, MRTO4, VENTX, PCOLCE2, CYFIP2, SOX4, BUB1B, DSEL, TIMM8A, CD9, PLXNA3, FUCA1, PFAS, PLXNB3, SPATA18, ACSL1, CHLSN, EGFL8, HOXA13, CCNF, PDGFC, CGREF1, PREPL, INKA2, SLC19A1, ACSF2, GPR18, MAD2L1, CLDN23, CCNJ, SORD, RUMY4, OSBPL6, FAM169A, PNPT1, MDM2, TRPM4, NTHL1, ZBTB12, KLF15, KIF21B, VARS1, ENPP2, STEAP3, RASSF1, PIMREG, LMNB2, SLC38A5, RARG, TUBB4A, PUS7, MEGF6, EBNA1BP2, PPAN-P2RY11, HCK, POLR2J3, SH2D4A, SWAP70, ACTA2, SGCB, DSE, TIPIN, KATNB1, KIF23, POGLUT3, ANKRA2, PDIA5, APOBEC3C, APOBEC3F, KIF20A, NOC3L, CBX2, ARHGAP5, KIF2C, MYO1E, GTPBP4, SYTL2, ABTB1, BTG2, SLC4A7, CDKN3, PBX1, ZEB1, NKX6-1, MYO6, STX11, FOXD1, APOBEC3B, NECTIN4, PPM1D, SIPA1L2, VLDLR, SIGMAR1, BIRC5, CRISPLD2, CD86, NETO2, TVP23C, LPO, KIF3C, NOLC1, POLR3K, DLX1, DHODH

Column: cd-22-0424_supplementary_table_s2_suppst2.xlsx-2_dTag_vs_DMSO_24hr_DESeq2_Sign-Symbol
Caption: Supplementary Table S2 shows the differential expressed genes in dTAG-13 vs DMSO treatment at 24hr in OCI-AML3-NPM1c-degron2 cells  Click here for additional data file
Genes (261): FGL2, FKBP11, SLC2A1, UNC79, GDF1, GPANK1, PPIC, SORT1, IPCEF1, FBLN1, JAK2, RUNX2, HOXC4, CDKN1A, CDKN2A, SLFN5, CPXM1, CFP, QRICH2, CCDC28B, AIM2, CSAD, DIXDC1, PPP1R13L, MEX3A, TRANK1, CST7, NEGR1, MKX, HOXB3, KIF13A, PODXL2, SAMHD1, POLR2L, UBASH3B, EGR1, CDC42EP1, BMF, SESN3, MYBL1, GLRX, AGMAT, PRTN3, ATP7A, ALOX5AP, SRD5A1, PRRC2A, S100A8, SLC17A9, IGFBP5, COL7A1, TMEM97, IRX5, SENP3, DHRS1, PIGU, LRP4, ST3GAL4, CD300A, DPP4, PDE4B, RPGR, BTG2, PCOLCE2, SERPINI1, PTAFR, CNKSR3, CDH6, DYSF, CD86, EEF2KMT, TMEM231, MTSS2, NR1D2, PTGER3, CERS1, NRP1, GNG4, ASPNAT, ST6GALNAC4, CCDC170, KLF2, RAC3, DCTPP1, HUNK, MDK, HOXA13, SLC1A3, HP, POLR1G, CTXN1, IFIT3, IGFBP3, IL32, SLC44A1, AAMDC, DPM3, CTSG, CPNE7, IL1B, HOXA11, SPON2, WNT7B, ITGAX, PTPRF, CD320, SLCO4A1, RNF207, ADGRA2, HSPA1B, EID1, HOXB8, RTL3, ZIC5, KRT23, HEATR5A, MERTK, GOLGA8O, H2AC19, RELB, SEMA3A, DDAH2, SLC43A2, SMIM14, S100A9, GPR84, GAL, LAMP5, MS4A6A, LPAR4, IRS1, PLSCR1, HOXA10, PLAUR, GGT1, HGF, ANKLE1, SMTN, PDE1B, NRARP, MDC1, LYRM9, PTGS2, ARL17A, IL10RA, DCPH1, SAMD9L, FKBP4, IL18RAP, DNER, CLIP2, ERG, DUSP16, BCL2A1, ARPP21, E2F5, LRRK2, MYC, PROS1, CD300E, PPP1R18, HOXB9, PLEKHO2, CYP1B1, NCF2, DMRT3, PPP1R27, C3orf80, MEGF9, ITGAM, BAHCC1, BCL11A, VAT1L, SOX4, TMOD1, TIMP3, KCNK5, CCL2, TUB, TP53INP1, NAB2, PCDH20, CRYL1, CDKN2B, IL16, GASK1B, MEIS1, GCNA, DZANK1, TUBA1A, FGD4, PEX5L, TEP1, ART3, LHX6, ABHD4, PRMT1, SULF2, TERT, GSN, YPEL3, RASL10B, MCRIP1, RAB13, IFI6, CACNB1, ARRDC3, IGSF10, ARHGEF3, SLC38A5, OAS2, METTL9, B4GALT2, PDE1C, DDR2, IFITM10, DAPP1, TSEN2, GPATCH4, SLC16A9, TMT1A, PYCR1, IRX3, METTL1, PID1, PLTP, SERTAD1, POLR3G, WNT10B, HOXB2, CCDC86, DPCD, ISYNA1, WDR4, BMP2, BAG6, TCN1, ONECUT2, SAT1, DDN, LSP1, ARLN, KANK1, GPRASP3, ATAD3A, INHBE, GNG2, ZNF467, VARS1, LHX2, UNCX, SLC19A1, RHEX, TLR6, ATP6V0A1, TSPOAP1, SLC12A6, TP53INP2, ETS2, MT2A, BARX1

Column: cd-22-0424_supplementary_table_s1_suppst1.xlsx-3_NPM1c_dTag_vs_DMSO_Diff_Peaks-overlapping-gene-ensembl-ID
Caption: Supplementary Table S1 shows the high-confident NPM1c binding peaks in OCI-AML3 cells  Click here for additional data file
Genes (163): HOXA13, SERP1, NF2, OVOL2, PHF10, ZEB2, TC2N, GANC, MED13L, HOXB6, SPESP1, ZSCAN5A, ATF7IP, SATB1, CCDC126, RAP1GDS1, SFRP4, ZFYVE16, PTBP1, SINHCAF, H2BC21, H2AC20, OPRM1, FEM1B, SCAF11, SRGN, CRKL, RAB18, RUNX1, FAM78A, ATXN10, ZNF516, MGME1, SBNO2, APOLD1, ZNF221, FLII, SAYSD1, H2BC5, CSMD3, RALA, IFT80, ARID2, MACROD2, H2BC11, TNRC18, H3C12, FCGR3A, ETV5, BAZ1A, ADCY9, NDUFV2, SMURF2, PLAC8, HOXA11, KIF23, H3C4, H3C14, ATXN3, STK11, TMEM87A, LHX2, SELENOT, HOXB3, ANKRD12, IRX5, DNAJB6, SCAPER, HOXB5, RBMX, FCRL4, SERTAD2, H2BC12, FAF1, ARHGAP11A, BACH2, RANBP10, C6orf120, NXT1, CDK13, WEE1, MICA, HSPH1, ZMYND11, HLX, TBC1D5, XKR4, SHPRH, ISL2, MIER1, COL22A1, RPS29, MIEF2, VPS13B, IL7R, H2AC11, HOXA10, HOXA3, TENM4, RUNX2, SIAH2, ZNF254, NIPBL, SMC4, TMIGD1, PRR11, CDK6, TIAM1, KCNQ1, H2BC4, FTO, IGF2BP2, SATB2, MKX, BOLA1, STX16, HOXA9, NUTF2, UVSSA, PTK6, CRAMP1, IPCEF1, B3GALNT2, TAX1BP1, MEIS1, HOXA6, HOXB7, NUP50, BMPR1B, SNX5, GDPD1, TRHDE, ANP32A, CARHSP1, ACER3, SLC30A1, CDKN2C, CENPT, CFDP1, H2AC6, VPS13A, CCDC30, DIDO1, BRINP2, DGKG, ESD, ETFA, ELF1, CDR2, TMPO, HNRNPF, USP38, HOXB8, DENND10, LRR1, GPBP1, CDKN1B, ZCCHC7, RBSN, HOXB4, SAMD8, POLR3D, HOXB2

Column: cd-22-0424_supplementary_table_s1_suppst1.xlsx-3_NPM1c_dTag_vs_DMSO_Diff_Peaks-overlapping-gene-gene_symbol
Caption: Supplementary Table S1 shows the high-confident NPM1c binding peaks in OCI-AML3 cells  Click here for additional data file
Genes (172): RAB18, DENND10, HOXA13, CCDC30, TC2N, RUNX2, NUP50, ZSCAN5A, CFDP1, H2BC11, DNAJB6, H4C5, FCGR3A, LHX2, MACROD2, RANBP10, H4C12, ANKRD12, TMPO, BRINP2, SBNO2, CCDC126, CRKL, CDKN2C, CDKN1B, SMC4, RBMX, NF2, BOLA1, RBSN, TBC1D5, H4C15, MGME1, IPCEF1, ETFA, ATXN10, RAP1GDS1, HOXB5, DIDO1, IFT80, MEIS1, BAZ1A, SINHCAF, ZFYVE16, PLAC8, HNRNPF, SATB2, SAMD8, HOXA10, SAYSD1, CSMD3, UVSSA, PRR11, PHF10, FAM78A, H2BC12, B3GALNT2, MIEF2, TNRC18, VPS13B, ISL2, ETV5, GDPD1, H3C14, FLII, GPBP1, XKR4, HOXB8, H2AC12, HOXA11, BMPR1B, HSPH1, SFRP4, STX16, H2AC4, FEM1B, H2AC20, POLR3D, KCNQ1, APOLD1, H2AC17, CRAMP1, ZEB2, ANP32A, MED13L, NUTF2, PTK6, COL22A1, H4C9, SHPRH, TIAM1, SCAPER, PTBP1, HOXB2, ESD, MKX, OVOL2, H2BC21, SIAH2, HOXB4, IRX5, FTO, NXT1, GANC, SATB1, H2AC6, ADCY9, CDK13, NDUFV2, TENM4, ATXN3, FAF1, HOXB7, CDR2, ZNF516, TMEM87A, H2BC5, SCAF11, TAX1BP1, SERP1, H2BC17, DGKG, ARHGAP11A, RUNX1, SERTAD2, MIER1, H2AC11, STK11, BACH2, TMIGD1, ARID2, HLX, VPS13A, SELENOT, ZCCHC7, ACER3, H2AC18, HOXB3, H3C4, KIF23, CENPT, SMURF2, TRHDE, CDK6, H3C2, WEE1, RPS29, ELF1, CARHSP1, IL7R, ZNF254, RALA, IGF2BP2, HOXA6, HOXA9, C6orf120, HOXB6, ATF7IP, SPESP1, ZNF221, SRGN, HOXA3, H3C12, NIPBL, SLC30A1, FCRL4, SNX5, ZMYND11, USP38, LRR1, OPRM1, MICA
